Paper: PMC6796559
Source: Rummagene, which extracts columns of genes from supplementary tables. Genes are given as human symbols even where the study used another organism, and not in the table's order.

Column: mmc1.docx-0-Gene
Caption: Supplementary material
Genes (17): G6PD CCL2 HK2 VEGFA AKT1 CDC42 MMP9 RHOD PFKFB3 CXCL8 GSK3A CCL5 YAP1 PDK1 PDK2 H6PD MMP2
